Source: Rummagene, which extracts columns of genes from supplementary tables. Genes are given as human symbols even where the study used another organism, and not in the table's order.

Genes (6): ERBB2 EGFR KDR CTLA4 HGF CD274
Column: 12935_2021_Article_2024.nxml--Target
Caption: process called angiogenesis [96]. There are various stimulators of angiogenesis, including fibroblast growth factor **2**  Monoclonal antibodies in clinical trials for the treatment of head and neck cancersVEGF-AVEGFR2HGFEGFRHER2PD-1PD-L1CTLA-4

Paper: PMC8325213
